Paper: PMC11053582
Gene lists read by software from the paper's tables and supplementary files (Rummagene). Names were converted to human gene symbols, whatever the organism studied; row order is not kept.

Column: pharmaceuticals-17-00483.nxml-Table_1-Gene_Symbol
Genes (55): CHRNA7 CDK5R1 GFI1 WNT7B CDKL3 UNC13A FOXO6 GAS7 CHRNB2 NEFH POU3F2 TLX2 TNIK RAPGEF4 RAB33A RELN SYN2 BICDL1 PCDHB8 PROX1 LRRC7 GHSR PAK3 CHRNE PLXNA4 ZNF423 COLQ PTPRD CHRNA3 MAGI2 PARD6A ELFN1 ROR2 CRIP1 MYH7B SH3GL2 SERPINF1 UGT8 APOE FGF5 ADGRF1 PRKCZ MYO16 GRIN3A MBP NTF4 LRRK2 PPP1R9A UCN RYR2 ITGB2 CACNA2D2 HAP1 NKX2-1 TENM4
